Source: Rummagene, which extracts columns of genes from supplementary tables. Genes are given as human symbols even where the study used another organism, and not in the table's order.

Genes (105): LIMA1 CPT1A RSL1D1 RPLP2 RPL36 H1-5 RPRD1A SF3B1 EIF3B RAB1B PPP1CA RRS1 SRP72 SLC25A6 SUPT16H XPC SF3B3 EIF5B RPL17 H1-10 NAP1L4 NME1 RPS11 SEC23A PAXX EIF3L PSMD12 MYO1C GNB1 PUM3 RAB8A RAD23B HP1BP3 GTPBP4 EIF4A3 BOP1 MYO1B NOP58 CRABP2 DNAJA2 RPS17 EIF2S2 KHDRBS1 NAT10 H1-2 MAPRE2 TRA2B SSR4 PSIP1 RPS23 CORO1C HACD3 UBE2N RRP9 TEX10 HNRNPUL2 FTSJ3 COPB1 MCM7 CETN2 RPRD1B RPL18 GLS LYAR ETFA NOP2 H2AC4 RPL23 POLR2B RPS12 SRPK1 NOC3L SEC24C XRCC4 DKC1 H2AC21 GNL3 PRDX1 PGAM5 PURB SMARCA5 U2AF2 DDX17 HNRNPF PES1 ATAD3A DBN1 RPS25 RPL22L1 PWP2 DDX27 BRIX1 RPL18A KRT14 SF3B2 NOLC1 RPL11 MACROH2A1 THRAP3 DDX18 PDXK EIF2S3 VDAC1 IGF2BP3 SRSF2
Column: OncolRes-33-67535-s001.docx-0-Gene_Names

Genes (84): RRM2 CHAC1 CLGN ALDH3B1 FIBCD1 SEC14L4 EPS8L3 SYTL1 AKIP1 SLC44A2 ESPL1 VEGFA ATF4 MAPRE3 BEX2 TLCD3B TXNIP SLC25A29 CCHCR1 ELFN2 PLEKHG4 SYT12 C1QL4 HAX1 BLVRB PACSIN3 CAMK1 CDC42BPG FGF21 TSPYL2 ULBP1 EIF4EBP1 PCSK4 PRDX5 PRX KMT5C RAB26 S100P SHF DEF6 RAD23B SPEG NAT14 H1-0 DMBX1 PIR RYR1 SDSL PTPRH MACROH2A2 CORO6 REEP2 ADM2 SHMT2 SLC6A9 PARP2 GPT2 TMPRSS3 PRIM1 CADM4 SESN2 RAP1GAP DDIT4 PCK2 ASNS DDAH2 ARL4D CBS NT5M BEST1 MLLT11 SPNS3 S100A2 MORC4 CBX7 PHGDH PSAT1 ITGA7 CACNG6 KCNG1 NLRP1 INHBE GPX8 TRIB3
Column: OncolRes-33-67535-s001.docx-1-Gene_Name

Genes (92): BIRC2 CTSS CSF1 SLC22A4 PRRC2C ZC3H12C IL32 SLC16A2 ABAT CST3 PIK3R1 CPA4 URB2 MRPS6 GOLGA7B CPEB2 NFAT5 TGFBR3 MT-ND1 MT2A PRDM1 MGAT4B BACE2 FAT1 CWC22 ANO1 B2M SGPL1 PERP C3 TMEM123 SGK1 PLA2G4C DAP ID2 PCSK6 MMP9 GLI3 PSTPIP2 CD83 MPZL2 ETS1 CLOCK MAP3K8 SLC5A3 CD44 LTA PPP4R1 TNFRSF11B TGFBI TACSTD2 PPIF SIK2 FCGBP DDX3X GSK3B PANX1 TNFAIP3 CDK2AP1 CSF2 PRICKLE3 SLC12A2 BIRC3 LDLRAD3 TAPBP NEURL3 MT-CO3 CXCR4 WNT5A MALT1 ARHGAP31 FOXQ1 DOCK9 GJB2 SOD2 TMEM132A FN1 IL6ST EIF5AL1 JAG1 CCNL1 MAP4K4 SHH ZMIZ2 CD74 RBM25 ROBO4 SLC25A13 SRSF1 SERPINA1 SREK1 TRIB1
Column: OncolRes-33-67535-s001.docx-2-Gene_Name

Paper: PMC12573188
